Source: Rummagene, which extracts columns of genes from supplementary tables. Genes are given as human symbols even where the study used another organism, and not in the table's order.

Genes (7): RPS27, RPS28, RPS9, UBA52, RPS18, FASN, HNRNPA1
Column: JCLA-35-e23653.nxml--Primer_sequences_for_qRT_PCR
Caption: as previously described. 14 Among the 4971 quantified proteins, a total of 567 DEPs (**3**)  Representative DEPs (>1.20‐fold, p < .05) identified by iTRAQ proteomic analysis in FASN‐silencing 143B cellsHIST1H2ABINAINTS5MTCH2EIF1MAPK1IP1LPXKRPS27PM20D2ZNF800NDRG1CNTLNSTON2GDF7HECTD3HBBTPM1PPP4R4PTTG1IPPLCB3

Genes (20): HECTD3, PPP4R4, CNTLN, INTS5, RPS27, EIF1, PLCB3, ZNF800, PXK, PTTG1IP, HBB, NDRG1, STON2, MTCH2, GDF7, H2AC4, TPM1, MAPK1IP1L, PM20D2, INA
Column: JCLA-35-e23653.nxml--Gene_name

Paper: PMC7957979
